Gene lists read by software from the paper's tables and supplementary files (Rummagene). Names were converted to human gene symbols, whatever the organism studied; row order is not kept.

Genes (7): IL10, MRC1, NOS2, IL6, IRF5, KLF4, GAPDH
Column: DataSheet_2.docx-0-Gene; DataSheet_2.docx-1-Gene
Caption: The sequences of the primers are listed in **Table S1**  Click here for additional data file

Paper: PMC9298967
